Paper: PMC12322046
Gene lists read by software from the paper's tables and supplementary files (Rummagene). Names were converted to human gene symbols, whatever the organism studied; row order is not kept.

Column: 41467_2025_61880_MOESM3_ESM.pdf-6-scRNAseq_corresponding_gene_s
Genes (6): CD14, KRT5, EPCAM, KRT17, CD68, SFTPC
